Paper: PMC11240613
Gene lists read by software from the paper's tables and supplementary files (Rummagene). Names were converted to human gene symbols, whatever the organism studied; row order is not kept.

Column: cells-13-01095.nxml-Table_2-Unnamed_0
Genes (23): NTRK2, SLC1A2, TNF, GPX1, HAP1, RELN, SLC1A3, BDNF, EN2, CXCR4, IL6, TNFRSF1A, NR2E1, IL4, SIRT1, IL1B, TGFB1, IFI16, SNCA, TGFB2, IGFBPL1, NR4A2, TGFB3

Column: cells-13-01095.nxml-Table_3-Unnamed_0
Genes (9): IFI16, TNF, IL6, HAP1, SLC1A3, TGFB1, SLC1A2, RELN, EN2
